Paper: PMC4996428
Source: Rummagene, which extracts columns of genes from supplementary tables. Genes are given as human symbols even where the study used another organism, and not in the table's order.

Column: pntd.0004921.s002.docx-0-Gene
Caption: of the qTUX-MS identified factors have not been previously identified through interactions with DENV (**S2 Table**)  Known and putative DENV host factors/interacting proteins identified by qTUX-MS.aUniProt accession number, bDENV/Mock enrichment ratio calculated by MaxQuant, cNumber of peptides used to calculate the DENV/Mock TUX-MS ratio, dThe variance in the DENV/Mock TUX-MS ratio, calculated as the coefficient of variation in peptide ratio counts.(DOCX)  Click here for additional data file
Genes (19): HNRNPH1 EIF4A1 PTBP1 ILF3 PRPF19 DHX9 WDR12 CLU HNRNPK CANX RBMX SSBP1 HNRNPA1 ILF2 HSPB1 COPE CALR HNRNPF STRAP

Column: pntd.0004921.s002.docx-1-Gene
Genes (79): POLR2H TUBB6 RPS27A TUBA1C GGCT POLR2C TUBB2B FUBP1 SLC3A2 KHSRP CBX1 HSP90AA1 BANF1 PSMD2 LAMC1 CTSC SERPINB3 ATP1A1 GRWD1 TUBB3 CTSZ SF3B3 HSP90B1 HSP90AB1 NPM1 HAX1 EEF1D TGM3 ATP5F1B SLC1A5 DPP4 CASP14 EIF3I PCBP1 LMNB2 PSMC4 LMNA TUBB4B TUBB PCNA RAB1B HSPA8 ZCCHC8 FIP1L1 XTBD1 HNRNPL HMCES EIF4A3 CAT YWHAG TUBA1B PSMA5 RBBP7 HSPA5 SFPQ NONO CTNNB1 PAF1 YWHAE NAP1L1 EIF6 CHERP C1QBP MATR3 SNRPF CBX3 YWHAZ YWHAB ERH MAGOH TXN BCAS2 SF3B5 EFTUD2 TOMM22 RBBP4 HNRNPM PUF60 RNH1

Column: pntd.0004921.s004.xlsx-A_qTUX-MS-Gene_names
Caption: 79 of which have not been previously shown to associate with DENV (S2 Table, **S1 Dataset**)  Excel spreadsheet of qTUX-MS quantified proteins and of SILAC quantified proteins from whole cell analyses.(A). Table containing all proteins quantified by qTUX-MS, including proteins enriched in DENV infection (red highlighted rows) and those that did not meet the specificity threshold. For each protein group, the following are provided (from left to right), UniProt Accession number, gene name, protein name, the linear and Log2 DENV/Mock qTUX-MS enrichment ratios (columns D and E), the qTUX-MS ratio variability, the number of qTUX-MS quantified peptides, the average Log2 DENV/Mock whole cell relative abundance SILAC ratio, whether this ratio was up (U) or down (D) regulated by more than ± 1.75-fold, the average SILAC ratio variability, the average number of quantified peptides, the number of razor+unique peptides and sequence coverage for qTUX-MS, the protein’s molecular weight and sequence length, and the complete FASTA header entry for the primary protein group member. Columns H–K are cross-referenced from the respective whole cell data (B). ND = not detected. (B) Table containing all proteins quantified in whole cell lysates by SILAC. For each protein group, the following are provided (from left to right), UniProt Accession number, gene name, protein name, the Log2 DENV/Mock relative abundance ratios for replicates 1, 2, and the average (columns D and E), whether this ratio was up (U) or down (D) regulated by more than ± 1.75-fold. For each replicate, the following are provide: the SILAC ratio variability, the number of quantified peptides, the number of razor+unique peptides, and the number of unique peptides, total protein intensity for light (DENV) and heavy (MOCK) conditions, and the overall sequence coverage. The complete FASTA header entry is listed for the primary protein group accession number.(XLSX)  Click here for additional data file
Genes (149): HNRNPC ACIN1 CLU NUCLEOLIN POLR2H CTSZ LIN28B YBX1 CDH1 LMNB2 WDR12 ILF3 HNRNPR FIP1L1 EIF4A3 NES SPTBN1 DDX17 YWHAB BANF1 RPS27A LAMC1 RBM3 CTSC HMCES RBMX MATR3 TGM3 TOMM22 PCNA RBBP4 LRPPRC HNRNPDL SLC3A2 EFTUD2 P4HB DHX9 HNRNPH1 CHERP EEF1D YWHAZ SFPQ PRPF19 YWHAG SSBP1 TUBB2B CTSB CDH2 HSP90AA1 DPP4 PTBP1 MAGOH PUF60 EIF3I XRCC6 ACTG1 HSPB1 XTBD1 BSG NAP1L1 FUBP1 COPE ACTN4 SET SERPINB3 HNRNPUL2 PRKCSH EIF4A1 HNRNPK TUBA1B TUBB TGM1 HAX1 TPM3 ERH PSMD2 CBX3 POLR2C HNRNPA2B1 ACTBL2 ZCCHC8 HNRNPF CALR C1QBP SF3B3 SQSTM1 LMNA ATP1A1 SF3B4 ILF2 GRWD1 HNRNPL PSMA5 SKP1 TUBA1C GGCT CASP14 TUBB3 SEC13 MYL6 PAF1 HSPA5 VIM TUBB4B ATP5F1B RNH1 HSP90B1 HNRNPA3 TXN HNRNPD BCAS2 TUBB6 NONO TPM4 SPTAN1 DBN1 KHSRP HNRNPM HNRNPU ELAVL1 CAT SNRPF ACTB NACA SAFB EIF6 PGRMC1 RRBP1 GTF3C6 SYNCRIP RALY NPM1 RAB1B SLC1A5 STRAP HSP90AB1 CANX RCN2 CTNNB1 CBX1 CPSF1 SF3B5 YWHAE PCBP1 SRSF1 HSPA8 ALYREF PSMC4 RBBP7
